Gene lists read by software from the paper's tables and supplementary files (Rummagene). Names were converted to human gene symbols, whatever the organism studied; row order is not kept.

Genes (5): LDHA, GPC3, MAFF, PDGFB, FBP1
Column: ijgm-14-10467.nxml--Gene_Name
Caption: incorporated into a stepwise multivariate Cox regression analysis and the regression coefficients calculated (see **Table 1**)  Multivariate Cox Regression Analysis in LUADFBP1LDHAMAFFPDGFBGPC3

Paper: PMC8722539
